Paper: PMC6136172
Source: Rummagene, which extracts columns of genes from supplementary tables. Genes are given as human symbols even where the study used another organism, and not in the table's order.

Column: 13072_2018_223_MOESM5_ESM.docx-0-Gene_name
Caption: qPCR array, according to the manufacturer’s instructions. Taqman primers are listed in Additional file **5**  Additional file 5. Taqman assays used in the Fluidigm qPCR arrays
Genes (27): TERT, TET1, TWNK, POLRMT, DNMT3B, ESRRG, OAZ1, PPARGC1A, TFAM, DNMT1, ESRRA, TOP1MT, SIRT1, HPRT1, EGFR, IDH2, TET2, DNMT3A, TFB2M, SIRT2, IDH1, TP53, STAT3, TET3, POLG2, ESRRB, POLG
